Paper: PMC9926682
Source: Rummagene, which extracts columns of genes from supplementary tables. Genes are given as human symbols even where the study used another organism, and not in the table's order.

Column: 13059_2023_2867_MOESM4_ESM.xlsx-ESC_and_EB_promoters-Motif_name
Caption: footprinting, we generated ATAC-seq data sets from WT ESCs and WT cells differentiated for **4**  Additional file 4: Table S3. Pairwise comparison of TF binding activity between WT ESCs and EBs or between WT and H3.3 KO EBs
Genes (458): ALX3, ALX4, AR, ARID3A, ARID3B, ARID5A, ARNT, ARNT2, ASCL2, ATF1, ATF2, ATF3, ATF4, ATF6, ATF7, BACH1, BACH2, BARX1, BATF3, BCL6, BCL6B, BHLHA15, BHLHE22, BHLHE40, BHLHE41, BMAL1, CDX1, CDX2, CDX4, CEBPA, CEBPB, CEBPD, CEBPG, CENPB, CLOCK, CREB1, CREB3, CREB3L1, CREB3L2, CREB3L4, CREB5, CREM, CTCF, CTCFL, CUX1, CUX2, DBP, DLX3, DLX4, DMBX1, DMRT1, DMRT3, DMRTA2, DMRTB1, DMRTC2, E2F1, E2F2, E2F3, E2F4, E2F6, E2F7, E2F8, EBF1, EBF3, EGR1, EGR2, EGR3, EGR4, ELF1, ELF2, ELF3, ELF4, ELF5, ELK1, ELK3, ELK4, EN1, EN2, EOMES, ERF, ESRRA, ESRRB, ESX1, ETS1, ETS2, ETV1, ETV2, ETV3, ETV4, ETV5, ETV6, EVX1, FEV, FLI1, FOS, FOSL1, FOSL2, FOXA1, FOXA2, FOXA3, FOXC1, FOXD3, FOXE1, FOXF1, FOXF2, FOXH1, FOXJ2, FOXJ3, FOXK1, FOXK2, FOXL2, FOXN3, FOXO1, FOXO3, FOXO4, FOXO6, FOXP1, FOXP2, FOXP3, FOXQ1, GABPA, GATA1, GATA2, GATA3, GATA4, GATA6, GBX1, GBX2, GCM1, GLI2, GLI3, GLIS1, GLIS2, GLIS3, GMEB1, GMEB2, GRHL1, GRHL2, GSC, GSC2, GSX1, HAND2, HES1, HES2, HES6, HESX1, HEY1, HEY2, HIC1, HIC2, HIF1A, HINFP, HLF, HLTF, HMBOX1, HNF1A, HOXA1, HOXA10, HOXA11, HOXA13, HOXA7, HOXA9, HOXB2, HOXB3, HOXB4, HOXB6, HOXB7, HOXB8, HOXB9, HOXC13, HOXC4, HOXC8, HOXD10, HOXD13, HOXD4, HOXD8, HOXD9, HSF1, HSF2, HSF4, IKZF1, INSM1, IRF1, IRF2, IRF3, IRF5, IRF6, IRF8, IRF9, ISL1, ISL2, JDP2, JUN, JUNB, JUND, KLF10, KLF11, KLF12, KLF13, KLF14, KLF15, KLF16, KLF2, KLF3, KLF4, KLF5, KLF6, KLF9, LEF1, LHX1, LHX2, LHX6, LIN54, LMX1A, LMX1B, MAF, MAFA, MAFB, MAFF, MAFG, MAFK, MAX, MAZ, MECOM, MEF2A, MEF2B, MEF2C, MEF2D, MEIS1, MEIS2, MEIS3, MEOX1, MGA, MITF, MIXL1, MLX, MLXIP, MLXIPL, MNT, MNX1, MSANTD3, MSC, MSGN1, MSX1, MSX2, MTF1, MXI1, MYB, MYBL1, MYBL2, MYC, MYCN, MZF1, NANOG, NEUROD1, NFAT5, NFATC1, NFATC2, NFATC3, NFATC4, NFE2L1, NFE2L2, NFIA, NFIB, NFIC, NFIL3, NFIX, NFKB1, NFKB2, NFYA, NFYB, NFYC, NKX2-5, NKX3-1, NKX6-1, NKX6-2, NKX6-3, NR1D1, NR1D2, NR1I3, NR2C1, NR2C2, NR2F6, NR3C1, NR3C2, NR4A1, NR4A2, NR5A2, NR6A1, NRF1, OLIG1, OLIG2, ONECUT1, ONECUT2, OTX2, OVOL1, OVOL2, PAX2, PAX5, PAX6, PBX1, PBX2, PBX3, PHOX2A, PITX1, PITX2, PKNOX1, PKNOX2, PLAG1, PLAGL1, PLAGL2, POU2F1, POU2F2, POU2F3, POU3F1, POU3F4, POU4F1, POU4F2, POU4F3, POU5F1, POU6F1, PPARD, PRDM1, PRDM15, PRDM4, PROX1, PRRX2, RARA, RARB, RARG, RBPJ, REL, RELA, RELB, REST, RFX1, RFX2, RFX3, RFX4, RFX5, RFX7, RORA, RREB1, RUNX1, RUNX2, RUNX3, RXRA, RXRB, RXRG, SHOX2, SIX1, SIX2, SMAD1, SMAD3, SMAD4, SMAD5, SNAI1, SNAI2, SNAI3, SOHLH2, SOX1, SOX10, SOX11, SOX12, SOX13, SOX15, SOX17, SOX18, SOX2, SOX21, SOX3, SOX4, SOX6, SOX8, SOX9, SP1, SP2, SP3, SP4, SP8, SPIB, SREBF1, SREBF2, SRF, STAT1, STAT2, STAT3, STAT4, STAT5A, STAT5B, STAT6, TBP, TBX15, TBX2, TBX20, TBX21, TBX3, TBX4, TBX6, TCF12, TCF3, TCF4, TCF7, TCF7L1, TCF7L2, TCFL5, TEAD1, TEAD2, TEAD3, TEAD4, TEF, TFAP2A, TFAP2C, TFAP2E, TFAP4, TFCP2, TFCP2L1, TFDP1, TFE3, TFEB, TGIF1, TGIF2, THAP1, THAP11, TLX2, TWIST1, TWIST2, USF1, USF2, VAX1, VDR, VEZF1, WT1, XBP1, YY1, YY2, ZBTB12, ZBTB14, ZBTB18, ZBTB26, ZBTB32, ZBTB33, ZBTB6, ZBTB7A, ZBTB7B, ZBTB7C, ZEB1, ZFP42, ZFP57, ZFX, ZIC1, ZIC2, ZIC3, ZIC5, ZKSCAN1, ZKSCAN5, ZSCAN29, ZSCAN4

Column: 13059_2023_2867_MOESM2_ESM.xlsx-Promoters-Motif_name; 13059_2023_2867_MOESM2_ESM.xlsx-Enhancers-Motif_name
Caption: ESCs, including key members of the TF network that controls pluripotency, POU5F1 (e.g., Oct4), Sox**2**  Additional file 2: Table S1. Pairwise comparison of TF binding activity between WT and H3.3 KO, HIRA KO, ATRX KO and DAXX KO ESCs
Genes (344): ARNT2, ATF2, ATF3, ATF4, ATF6, ATF7, BACH1, BACH2, BARX1, BATF3, BCL6, BCL6B, BHLHE22, BHLHE40, BHLHE41, CDX1, CDX2, CDX4, CEBPA, CEBPB, CEBPD, CEBPG, CENPB, CLOCK, CREB1, CREB3, CREB3L1, CREB3L4, CREM, CTCF, CTCFL, CUX1, CUX2, DBP, DMRT3, DMRTA2, DMRTC2, E2F1, E2F2, E2F3, E2F4, E2F6, E2F7, E2F8, EBF1, EGR1, ELF1, ELF2, ELF3, ELF4, ELF5, ELK1, ELK3, ELK4, EN2, EOMES, ERF, ESRRA, ESRRB, ESX1, ETS1, ETS2, ETV1, ETV2, ETV3, ETV4, ETV5, ETV6, FOS, FOSL1, FOSL2, FOXA1, FOXA3, FOXE1, FOXH1, FOXK1, FOXK2, FOXN3, FOXO3, FOXO4, FOXO6, FOXP1, FOXP2, GABPA, GATA1, GATA2, GATA3, GATA4, GATA6, GBX1, GBX2, GCM1, GLI2, GLI3, GLIS1, GLIS2, GLIS3, GMEB2, GRHL1, GRHL2, GSC2, GSX1, HES1, HES2, HES6, HESX1, HEY1, HEY2, HIC2, HIF1A, HINFP, HLF, HLTF, HMBOX1, HNF1A, HOXA1, HOXA7, HOXB9, HOXC13, HOXD13, HSF1, HSF2, HSF4, IKZF1, INSM1, IRF1, IRF3, IRF5, IRF6, IRF8, IRF9, JDP2, JUN, JUNB, JUND, KLF10, KLF11, KLF13, KLF15, KLF16, KLF2, KLF3, KLF4, KLF5, KLF6, KLF9, LEF1, LHX2, LHX6, LIN54, LMX1A, LMX1B, MAFA, MAFF, MAFG, MAFK, MAX, MAZ, MEF2A, MEF2B, MEF2D, MEIS1, MEIS2, MEIS3, MGA, MITF, MIXL1, MLX, MLXIPL, MNT, MNX1, MSANTD3, MSC, MSX1, MSX2, MTF1, MXI1, MYB, MYBL1, MYBL2, MYC, MYCN, MZF1, NEUROD1, NFAT5, NFATC1, NFATC2, NFATC3, NFATC4, NFE2L1, NFIB, NFIC, NFIL3, NFIX, NFKB1, NFKB2, NFYA, NFYB, NFYC, NKX2-5, NKX6-2, NKX6-3, NR1D1, NR1D2, NR2C1, NR2C2, NR3C1, NR3C2, NR4A1, NR4A2, NR6A1, NRF1, OLIG1, OLIG2, ONECUT1, ONECUT2, OTX2, OVOL1, OVOL2, PAX5, PAX6, PBX1, PBX2, PBX3, PHOX2A, PITX2, PKNOX1, PKNOX2, PLAG1, PLAGL2, POU2F1, POU2F2, POU2F3, POU3F1, POU4F1, POU4F2, POU4F3, POU5F1, POU6F1, PPARD, PRDM1, PRDM4, PRRX2, RARA, RBPJ, REL, RELA, RELB, REST, RFX1, RFX2, RFX3, RFX4, RFX5, RFX7, RORA, RREB1, RUNX1, RUNX3, RXRB, RXRG, SIX1, SMAD3, SMAD5, SNAI1, SNAI3, SOHLH2, SOX10, SOX12, SOX13, SOX15, SOX18, SOX2, SOX21, SOX4, SOX8, SP1, SP2, SP3, SP4, SP8, SPIB, SREBF1, SREBF2, SRF, STAT1, STAT3, TBP, TBX15, TBX20, TBX21, TBX3, TBX4, TCF3, TCF4, TCF7, TCF7L1, TCF7L2, TCFL5, TEAD1, TEAD2, TEAD3, TEAD4, TEF, TFAP2A, TFAP2C, TFAP2E, TFAP4, TFCP2, TFCP2L1, TFDP1, TFE3, TFEB, TGIF1, TGIF2, THAP1, THAP11, TWIST1, USF1, USF2, VDR, VEZF1, XBP1, YY1, YY2, ZBTB12, ZBTB14, ZBTB18, ZBTB26, ZBTB32, ZBTB33, ZBTB6, ZBTB7A, ZBTB7B, ZBTB7C, ZEB1, ZFP42, ZFP57, ZIC3, ZIC5, ZKSCAN1, ZKSCAN5, ZSCAN29, ZSCAN4

Column: 13059_2023_2867_MOESM3_ESM.xlsx-WT_vs_H3_3_KO-Transcription_factor; 13059_2023_2867_MOESM3_ESM.xlsx-WT_vs_HIRA_KO-Transcription_factor
Caption: Reduced TF binding in H**3**  Additional file 3: Table S2. Summary of pairwise comparisons of differential expression and binding activity of TFs between WT and H3.3 KO or HIRA KO ESCs
Genes (394): AR, ARID3A, ARID3B, ARID5A, ARNT, ARNT2, ASCL2, ATF1, ATF2, ATF3, ATF4, ATF6, ATF7, BACH1, BACH2, BARX1, BATF3, BCL6, BCL6B, BHLHA15, BHLHE22, BHLHE40, BHLHE41, BMAL1, CDX1, CDX2, CDX4, CEBPA, CEBPB, CEBPD, CEBPG, CENPB, CLOCK, CREB1, CREB3, CREB3L1, CREB3L2, CREB3L4, CREB5, CREM, CTCF, CTCFL, CUX1, CUX2, DBP, DLX3, DLX4, DMBX1, DMRT1, DMRT3, DMRTA2, DMRTB1, DMRTC2, E2F1, E2F2, E2F3, E2F4, E2F6, E2F7, E2F8, EBF1, EGR1, ELF1, ELF2, ELF3, ELF4, ELF5, ELK1, ELK3, ELK4, EN2, EOMES, ERF, ESRRA, ESRRB, ESX1, ETS1, ETS2, ETV1, ETV2, ETV3, ETV4, ETV5, ETV6, FOS, FOSL1, FOSL2, FOXA1, FOXA3, FOXD3, FOXE1, FOXH1, FOXJ2, FOXJ3, FOXK1, FOXK2, FOXN3, FOXO1, FOXO3, FOXO4, FOXO6, FOXP1, FOXP2, FOXQ1, GABPA, GATA1, GATA2, GATA3, GATA4, GATA6, GBX1, GBX2, GCM1, GLI2, GLI3, GLIS1, GLIS2, GLIS3, GMEB1, GMEB2, GRHL1, GRHL2, GSC2, GSX1, HES1, HES2, HES6, HESX1, HEY1, HEY2, HIC1, HIC2, HIF1A, HINFP, HLF, HLTF, HMBOX1, HNF1A, HOXA1, HOXA7, HOXB9, HOXC13, HOXD13, HSF1, HSF2, HSF4, IKZF1, INSM1, IRF1, IRF3, IRF5, IRF6, IRF8, IRF9, JDP2, JUN, JUNB, JUND, KLF10, KLF11, KLF12, KLF13, KLF15, KLF16, KLF2, KLF3, KLF4, KLF5, KLF6, KLF9, LEF1, LHX2, LHX6, LIN54, LMX1A, LMX1B, MAFA, MAFB, MAFF, MAFG, MAFK, MAX, MAZ, MECOM, MEF2A, MEF2B, MEF2D, MEIS1, MEIS2, MEIS3, MGA, MITF, MIXL1, MLX, MLXIP, MLXIPL, MNT, MNX1, MSANTD3, MSC, MSX1, MSX2, MTF1, MXI1, MYB, MYBL1, MYBL2, MYC, MYCN, MZF1, NEUROD1, NFAT5, NFATC1, NFATC2, NFATC3, NFATC4, NFE2L1, NFE2L2, NFIB, NFIC, NFIL3, NFIX, NFKB1, NFKB2, NFYA, NFYB, NFYC, NKX2-5, NKX3-1, NKX6-2, NKX6-3, NR1D1, NR1D2, NR2C1, NR2C2, NR2F6, NR3C1, NR3C2, NR4A1, NR4A2, NR5A2, NR6A1, NRF1, OLIG1, OLIG2, ONECUT1, ONECUT2, OTX2, OVOL1, OVOL2, PAX5, PAX6, PBX1, PBX2, PBX3, PHOX2A, PITX2, PKNOX1, PKNOX2, PLAG1, PLAGL1, PLAGL2, POU2F1, POU2F2, POU2F3, POU3F1, POU4F1, POU4F2, POU4F3, POU5F1, POU6F1, PPARD, PRDM1, PRDM15, PRDM4, PRRX2, RARA, RARG, RBPJ, REL, RELA, RELB, REST, RFX1, RFX2, RFX3, RFX4, RFX5, RFX7, RORA, RREB1, RUNX1, RUNX3, RXRA, RXRB, RXRG, SIX1, SMAD1, SMAD3, SMAD4, SMAD5, SNAI1, SNAI3, SOHLH2, SOX1, SOX10, SOX11, SOX12, SOX13, SOX15, SOX18, SOX2, SOX21, SOX3, SOX4, SOX6, SOX8, SP1, SP2, SP3, SP4, SP8, SPIB, SREBF1, SREBF2, SRF, STAT1, STAT2, STAT3, STAT4, STAT5A, STAT5B, STAT6, TBP, TBX15, TBX20, TBX21, TBX3, TBX4, TCF12, TCF3, TCF4, TCF7, TCF7L1, TCF7L2, TCFL5, TEAD1, TEAD2, TEAD3, TEAD4, TEF, TFAP2A, TFAP2C, TFAP2E, TFAP4, TFCP2, TFCP2L1, TFDP1, TFE3, TFEB, TGIF1, TGIF2, THAP1, THAP11, TWIST1, USF1, USF2, VDR, VEZF1, WT1, XBP1, YY1, YY2, ZBTB12, ZBTB14, ZBTB18, ZBTB26, ZBTB32, ZBTB33, ZBTB6, ZBTB7A, ZBTB7B, ZBTB7C, ZEB1, ZFP42, ZFP57, ZFX, ZIC2, ZIC3, ZIC5, ZKSCAN1, ZKSCAN5, ZSCAN29, ZSCAN4
